Source: Rummagene, which extracts columns of genes from supplementary tables. Genes are given as human symbols even where the study used another organism, and not in the table's order.

Genes (5): IL6, HGF, FMOD, IL33, IL22
Column: 41467_2025_59474_MOESM9_ESM.xlsx-S_Fig_6c-Replicate_1

Paper: PMC12049494
